Paper: PMC9710113 (part 2 of 2)
Source: Rummagene, which extracts columns of genes from supplementary tables. Genes are given as human symbols even where the study used another organism, and not in the table's order.

Column: 12864_2022_9020_MOESM3_ESM.xlsx-mHSC-L-Gene
Genes (606): FCHO2, TRPC6, LRRC8C, COL4A1, DRC7, TSPAN3, NEO1, FGD2, OTULINL, PLXNA1, ME2, RUSC2, ANGPT1, FAM110C, MGAT1, MAMDC2, TMEM176B, ITGA6, ARHGAP27, CLU, TMEM37, SLAMF1, RPS27L, IFI27, TEAD2, GPC1, PLXDC2, NOXA1, COX7B, GPX3, HSD3B7, EMB, TSPAN2, RASIP1, STING1, EFNA1, SHISA9, LARS2, UBASH3A, LPCAT2, GATA2, TRIM16, TFEC, RPL41, LHCGR, CBX7, CD9, SLC6A15, MEIS1, EYA2, HSPE1, PPM1G, SSTR2, ACAP1, HCK, RAMP1, CAVIN2, CD93, SDC1, TSPAN13, IL18RAP, MILR1, SLC29A1, OTUB2, HNF4A, UQCR11, COQ8A, YBX1, USP11, GCSAM, CTSH, SAT1, CCDC112, GPR65, EVI2A, ARHGEF28, PGRMC1, MLLT3, TBC1D5, LACTB, SLC44A2, DUSP6, TNFAIP2, WFDC2, RNF38, AKNA, BDH2, STXBP1, TAPT1, CD27, CDK17, NCKAP1, CD81, GIMAP4, FADS1, GPR18, NPDC1, SNAP47, ADAM17, CSF3R, CTNND2, CD38, TNS2, ALDH1A1, SATB1, NR3C2, GIMAP1, EEPD1, RGS19, KCTD12, SYTL1, SSH2, NKG7, PLD4, GAA, COL4A2, IFITM1, CTSL, GSN, VAV3, SOCS2, INHBA, PTP4A3, IRAK3, COX6A2, MAML3, CTR9, DUSP1, DDX4, ELF1, NCAPD2, TOP2A, SLC39A13, CTSF, SLC16A10, CASP12, GSTT1, DCK, BTG2, MCM7, MN1, PLIN3, RAB40B, MYCT1, NAPSA, RAB27B, HOXA9, PKN3, ICA1, CST7, FOXO1, MAGED1, NLRC3, ARPP21, GM2A, FKBP9, CPQ, PLEKHB1, FDFT1, ZFP37, STK17B, SGMS1, F2R, IL10RA, UCP2, RHBDF1, RNF125, IFITM3, TTLL7, LAG3, ARHGAP18, DPP4, ANKRD44, PLEK, RP2, NUPR1, S100A6, RBPMS, TXNIP, GBP4, SLC39A6, CRIP1, ATP1A3, NUCB2, ANKRD33B, ARHGEF39, JPT1, ITGAM, DENND2D, TUBB4B, ENG, MYCN, FLT3, SPNS2, ATP8B4, CD34, PTGER2, CCR9, CPNE8, BGN, SLC35D3, EMP1, EBI3, N4BP3, DYNLL1, PDGFD, ITGB2, CCDC136, CDT1, PPIC, SLC26A11, GFI1B, BTLA, CREG1, ITGB7, PSTPIP1, PDZK1IP1, IRF6, SMPDL3A, SDSL, PLCL1, CD48, FAM171A1, LDHD, CAV2, CD33, GPX1, MYC, KAZALD1, GHR, CARD6, JAM3, TPM4, SLC16A2, TMEM14C, GDA, CERS4, NWD1, ADSS1, ARL11, DOCK10, FGFR3, TIPIN, GNG11, CDKN1C, NUDT19, MYO5A, CSF1R, TMSB4X, SAMSN1, PLK2, MCM5, HMGB2, RUNX2, PECAM1, TEK, BPIFC, PRUNE2, ITSN1, ITGAL, FUT8, MEF2C, ICOS, AP1S2, ART4, GSTM1, GUCY1A1, PBX1, GGT5, SMTNL1, REL, PKIB, STK10, TINAGL1, CPXM1, ADGRL4, LCP1, MMRN1, UAP1L1, PYGL, SELENOP, ELOVL5, SLC18A1, IL18BP, LAPTM5, PDCD4, DEF8, NCF1, IL17RA, KLHL4, UNC93B1, KIF17, PACC1, DACH1, FSTL1, NPM1, CLIP3, TFPI, IGF1, PRPS2, FHL1, ATP5IF1, ADGRG3, SLC43A2, NR1I4, RHOJ, FAM171B, SLBP, IKZF1, IGFBP4, CCNG2, PLEKHG6, PF4, PLPPR3, GBP2, SELL, PRKCH, PPP1R15A, IPCEF1, CCR7, SPNS3, PARP8, PAFAH2, MTUS1, H1-0, P2RY14, SELPLG, CTSG, ZNRF2, SHROOM4, TES, CAMSAP2, SDC2, CORO1A, PLAC8, SH2D5, TALDO1, RUNX1T1, PGAP4, GPR171, MCM4, IL17RE, ITM2A, CLEC14A, PTPRE, JCHAIN, TSC22D3, SLC18A2, LCK, RANBP1, ARHGDIB, VDR, LYN, ELL2, BCL2, MSMO1, NHP2, PRDM16, MPEG1, LGALS1, KBTBD11, IRF8, SLC16A11, GIMAP5, GRAMD1A, CHST2, MLPH, SFRP1, VAMP1, MCTP2, NDNF, CLEC12A, OBSCN, PEAR1, RASA4, CYP26B1, UBE2L6, PGR, CLEC1A, CTTN, OCLN, DTL, ARHGEF18, CD55, CFP, TBXA2R, GDF3, MPO, GIMAP8, UBA7, XDH, GP9, LGMN, DUSP5, KRT18, MOGS, LONP2, MPL, VWF, NAV1, WLS, GNG2, OAS2, SCARF1, OSGIN1, HID1, PDE1C, NT5C3A, TFR2, CNN3, RAG2, RFTN1, CAPG, LY86, LDHB, UPP1, GMNN, AFF3, RORA, TTC39B, VAMP5, TM6SF1, IL1R1, HNRNPAB, TMEM123, TM4SF1, RCSD1, NEURL3, AFDN, PRNP, TLR7, PRIM1, NFIA, SEMA3D, SLC25A5, CD74, ESR1, DEPP1, LSP1, CTSB, FRMD6, EPSTI1, CDK19, AMPD2, RGS2, MAGED2, ANXA2, SPC24, TRIM59, NDN, ARID5A, TIE1, RASAL3, MPDZ, KIT, VLDLR, SERP1, FUT7, RNASE6, ESAM, AMIGO2, NDRG2, XRCC6, MKI67, LY9, MPZL1, FCGRT, JAM2, MACROH2A1, SLA, ITGB5, KLRD1, RHOH, KCNK5, PTGS1, DOCK11, SOX18, NRROS, APP, OBSL1, ZBTB20, P2RX1, CARD11, PKIA, PDGFRB, CTSS, CORO7, RARB, HAAO, IL7R, CCL3, CD63, HDAC7, ERP29, DHRS3, ABHD17B, FGD5, CDK6, SPI1, PLXNC1, GAS2L3, CD53, VEGFC, ARHGAP15, RAB38, TBXAS1, PDE1B, PRR5, ITPR2, XPC, APLP2, CTSW, ABCG2, SLC9A9, ENPP5, RASSF2, CSGALNACT1, SERPINF1, PPCDC, NFE2, TRIM47, RHOF, NSMF, ADAMTSL5, HACD4, PAG1, TYROBP, SYK, ARHGAP29, DNTT, TMEM268, NCEH1, PROCR, IL12A, ADGRG1, SNAP23, CKS1B, BLNK, TGM2, HLF, POLA2, TRPV2, PRSS57, FUCA2, PANX1, SLC22A3, TRIB3, STARD4, INSRR, CADPS2, ARRDC4, RNF213, C1RL, SULT1A1, ZFP62, F11R, MYLK, KLF3, CHRNB1, TCAF1, CDK18, PARVG, COX6A1, ZMIZ1, APOE, DOK2, PAQR5, MECOM, CD69, PLSCR4, CCT2, ZYX, SCRN1, CAMK1D, CD52, TIFAB, ROBO4, SLC2A3, CRACR2B, TRAF1, NOTCH1, GGTA1, CISH, CIPC, CTNNAL1, CBFB, FCRL1, TESPA1, GOLM1, FLNA, RNF13, LAX1, CD44, PDGFC, LTB, RRAS, UHRF1, CD7, CYFIP2, SP100, SLCO3A1, ST8SIA4, KLF6, ANXA5, IRAG1, CX3CL1

Column: 12864_2022_9020_MOESM3_ESM.xlsx-hESC-Gene
Genes (955): FBXO34, CCDC112, WDR12, LNPK, POLR1C, GALM, CD200, TJP2, GALC, CRHBP, S1PR3, GLIPR2, FBN1, TDP2, COG6, SLC7A3, DESI2, PAM, VEZT, P4HA1, ALCAM, UNG, FBN2, SVEP1, RFESD, OSBPL3, CUL1, TTC39C, COL1A2, SORD, ABLIM1, CAMK2D, CDCA7L, AMIGO2, BCAR3, JAKMIP2, STXBP5, ALDH2, AP1M2, LRP12, APOBEC3C, SMYD2, GATA4, ZEB1, IFI16, KRCC1, NUSAP1, NLGN4X, SEMA6A, CEP55, DPH2, RND3, HOXB3, MPHOSPH6, EIF5A2, CHN1, UNC13B, CCNA2, IFRD2, GPM6B, RIN2, CDC20, ARL4D, RAB31, SAMD3, WLS, PABPC4L, BLTP1, CNKSR3, RFC5, ST3GAL6, CDH11, LTA4H, NIN, STK3, PPIC, FBXO5, SORL1, ITM2A, POLK, PRIM1, PRCP, TIMP3, SPRED2, CD9, FREM1, ANKRD26, GPC6, TMEM87B, MBTD1, GATM, TIMM21, CDC14B, WDR35, VWA5A, ELAPOR2, NIPSNAP3A, POLB, WDR75, HPS5, PDLIM3, RFC3, APLNR, ERBIN, FIG4, BMPER, PLP1, KIFAP3, RNF24, TRPS1, PRMT3, TBC1D4, NCAPG, ZFP90, CCDC82, CPVL, CER1, FER, CDCA8, HOMER1, CNMD, SH2B3, SLC16A2, RNF19A, SLC35F1, CHD9, PLEKHA6, FARSB, HEG1, KIF23, SLC39A14, COMMD10, NLRP2, PTGR1, OAS1, TRDN, SH3BP5, KIF11, PGAP2, BEND3, KLF8, CHEK2, KLHL28, FAM89A, CCKBR, ZNF691, RCHY1, DYNC2LI1, MATN3, ZFYVE21, SYT1, RBM47, MMP16, CALB1, ZNF93, DNA2, SNX16, STEAP1B, COL5A1, ANOS1, INO80D, PLXNA2, FOXN2, SH3BGRL, OTX2, ZNF521, CD1D, EXO1, ITGB3BP, NUFIP1, TIPARP, DYNC1I1, ARID5B, MXI1, GYPE, IL6ST, SHISA6, ADSS2, RNF14, EPCAM, CD48, C1GALT1, CREB3L2, CCPG1, SPP1, THYN1, APC, CYP2S1, CARMIL1, DCAF5, NUAK1, ELMOD2, PRICKLE1, SGCE, WEE1, DDHD2, GGCT, ZNF518B, PGM2, PIMREG, HAPLN1, TMEM64, SLCO2A1, ST8SIA1, MYCT1, GLMN, NXT2, TENM4, BET1, UTP4, WDHD1, RRAS2, SHOX2, RGS5, PLPP4, ATG4C, DAB2, TRMT44, RTL6, MME, POLR3G, PARN, HSD17B11, DPYSL3, LGR5, ARFGAP3, TIPIN, KIF2C, BCL11A, GLRX, PLSCR4, POP5, OIP5, BCAS2, BLM, NIPSNAP1, NBPF15, EOMES, KLHL6, SLITRK2, FST, IGSF3, SLC18B1, TDRD7, FRMD4B, SLC2A1, PMP22, PDE4D, ZDHHC2, PPIL1, TRIAP1, ST8SIA4, SALL2, NDC1, SLC5A6, VRK1, GLDC, THAP9, TMEM47, ANKRD18B, BUB1B, FZD5, IL13RA1, NAP1L3, MYO5B, ZBTB2, GAD1, TRIB1, MRPS9, ANXA3, TNC, MRPS35, C2CD5, ZNF317, LHFPL6, MTERF1, PALB2, GNG11, GCNT1, NOG, HEATR1, VPS13C, JPH1, AGPAT5, ZNF92, DSE, SAMD8, PUS7, ALDOC, GABRB3, MOB3B, PAK1IP1, RIDA, SLC46A3, OTUD6B, TTC27, SART3, PALM2AKAP2, ITPRID2, AGO4, ETV1, PDE3B, NOL11, CAPN2, AADAT, MCM10, PRMT6, EXOSC3, SERTAD2, NAA25, CALCOCO2, NFIB, ICE1, PIP5K1B, MIA3, NCAM1, ENC1, NRP2, NOP16, CLDN7, STX17, DRAM2, GXYLT1, CCDC138, PNRC1, DTL, NDUFC2-KCTD14, SLC7A8, SEMA3E, FAM117B, TMEM237, RAD54L, ITGA4, TMOD1, DCLK1, NUMB, RALB, PFKFB2, CENPK, PIP4K2A, TENM2, SFRP1, ITGA5, AMN1, SETBP1, CSPP1, COL3A1, IQGAP2, FLRT2, XPO5, MPHOSPH9, HPRT1, NDC80, CCNG2, URB2, COL5A2, SEMA3A, ANKMY2, NOB1, TMEM39A, TMEM131, AURKB, ECI2, RNF138, ARHGAP29, UNC5D, MAGI3, WNT5A, ZCCHC24, ACBD6, YPEL5, STIM2, CBR1, BAMBI, PLCB4, FGF17, ARSL, NOP2, XRN1, SPPL2A, SYNE2, GPX7, MAP3K2, NHSL1, MAK16, IPO4, FRMD6, SENP7, ANKRD13C, APOBEC3G, LHX1, HLA-DQB1, ACBD3, MBOAT1, MAT2B, P3H2, MAN2A1, UCHL3, EMB, WDR3, COL4A2, MXRA5, COL11A1, CRIM1, NAT10, GATA6, PLCB1, PAQR3, CPD, LTBP1, NUCB2, CA14, LRR1, VSIG10, CEP112, NECAP2, ESCO2, GATA3, RGPD2, RIOK1, RHAG, PHLPP1, FOXF1, TUBE1, POLR2M, CNTRL, PURA, PCNA, COL4A6, ANKRD6, KDM6A, ITPR2, P3H1, PDGFRA, COPS3, SSX2IP, ID1, UNC5C, FAM162A, GABRB2, SRGAP1, MSANTD3-TMEFF1, ZNF516, ACSS3, FRZB, B3GNT5, FBXO36, TOP2A, PLCE1, GRP, NTS, RIPPLY1, DDAH1, CLCN3, ADGRA3, KLHL7, SLFN5, TSR1, CENPU, LRRCC1, KIF15, EPB41L3, CCDC141, RABEPK, TIMM8A, GPSM2, MAMLD1, GPR83, CDC25C, TUT4, DOCK1, TBX3, COL1A1, STT3B, DNAAF2, ADGRV1, FUT8, ANKRD50, DPY19L1, LRIG3, ERBB4, IAH1, ZNF30, PODXL, FLRT3, VASH2, CCDC50, FLVCR2, CYYR1, COL4A5, ADD2, PITX2, ELL2, ATP11B, FN1, MEX3C, ATP11C, ACOX3, CLSTN2, ZFP36L2, ZNF107, TRPA1, PMAIP1, KDR, CCNE2, BMPR1A, SIRT1, STX12, BBIP1, CDC6, BAG3, GPRASP3, IGDCC4, DMXL2, NAV2, MND1, NR3C1, PAIP2B, ESRP1, PLK2, CHAC2, PAK1, ALG6, SLC35A3, PDGFA, PIM2, TADA1, FYTTD1, SLC39A8, EPHA2, PLAGL1, GYPA, FOXP1, HLA-DRB5, ENO2, ZNF90, AK4, EARS2, DKK3, RPA2, CDH2, CASD1, GALNT7, GDAP1, MINDY3, OSBPL10, PTDSS1, GYPB, MANEA, ELOVL2, NXF1, ENOPH1, DLGAP5, GCNT2, NEDD9, CPSF3, TTC39B, PHLDA1, ZNF512, POLQ, PPAT, CCDC81, YTHDF3, TRPC4, YAE1, NFATC3, NBPF10, HECW2, OPTN, MCCC1, RAD50, UTP14A, BBS4, CYP1B1, TTC4, RHOBTB3, MICU1, MCM2, MED14, CLU, DOK6, HTRA1, RNF13, DKK4, STK38L, PCK2, PENK, PCDH17, DACH1, CHL1, COMMD3, TSPAN12, IFT81, LIX1, TNFRSF11B, NUDT11, INPP4A, SOS2, PLOD2, HS3ST3A1, S100A10, PDCD4, CPE, ZNF280B, FOXJ2, METTL1, RSPO3, RFC4, VAMP7, SELENOP, SEMA5A, DSCAM, DLC1, SORT1, CEP290, TMLHE, SDC2, HLA-DRB1, SERPINB1, SERPINE2, RAD51AP1, KLHL12, HECA, DNAJB14, TRAPPC8, PREPL, ZIC3, NT5DC3, GCA, ANKRD13A, KIF21A, PRSS23, TRUB1, ZFP62, PLAU, NOC3L, DEPDC1B, POLR3E, RTKN2, CDK6, SH3BP4, HAND1, GALNT11, ROR2, VIM, SVIL, DENND2B, DAAM1, DKK1, CLDN11, LIG4, COLEC12, EGR1, CAP2, HAS2, RPE, LPGAT1, COBLL1, CDCA5, DBF4, NUP54, DUSP10, LAP3, RAI14, CAD, TASOR, TNFRSF21, PREX1, AKAP1, ITGAV, ABCA1, PCDH7, BNIP3, ELMO1, THY1, METAP1, VPS54, TMF1, METTL13, PLS1, FBXO28, SH3PXD2A, TATDN1, PROSER1, ALPK2, ZFPM2, ANKRD28, NRIP1, KAT7, ANGPT2, FAM234B, ASH2L, ARL4A, PELI2, RPP40, ASNS, PHLDB2, CLDN10, MYOCD, STK17B, TBC1D31, ZBTB10, MACO1, SATB1, PRPS2, BEX2, QPCT, TMPRSS11E, NEDD4, PDCD2, SHISAL2B, MRPS30, TRIM2, LRRN1, FZD6, KLHL24, GULP1, EPHA1, TUBA4A, SLC29A1, PPT2, UTP15, SLC39A11, PGAP1, NBEAL1, TEX10, HSPA14, TRIM37, NFKBIA, ISCA1, SECISBP2L, SACK1D, PGM1, RMI1, BCL11B, EFCAB14, LIMCH1, SNX18, DCAF6, MLLT3, SLC6A15, LZTS1, MED12L, ITGA6, RPF2, SH3BGRL2, ZNF124, STC1, COL4A1, KLHL4, ARHGAP42, SERPINB6, NUP35, ZWINT, LTV1, ZFYVE16, PRTG, TMEM177, ZKSCAN1, RBM12, PTPRZ1, BTBD10, LPIN1, PAWR, MCM5, TGFBR3, SPRY2, DSCC1, JCAD, TK1, PCDH10, WDFY1, SERINC3, NTN4, SKA3, CEP192, SFRP2, ATF6, PATZ1, AGL, ODF2, POLDIP3, RBBP8, ODAD2, BMP4, CLGN, POLR1F, VANGL1, NAGA, SYNC, MRPL1, TTN, RABGAP1L, BOD1, TTK, LGR4, NRP1, TENT5A, ZDHHC21, MALT1, LGALSL, PKIG, MFAP4, HOOK1, AHNAK, TXLNG, COX10, PHC1, LBH, CCNB2, ARHGAP28, PALLD, MBIP, DENND1A, TFPI, DIPK1A, GINS2, RCAN2, FGD6, MAN1A1, TRIP11, PPP1R9A, TMEM38B, GOLGB1, ZEB2, LCMT1, CDC7, OXTR, ZSWIM6, IFT80, CD99L2, NFE2L3, STX6, MYOF, SLC19A2, TRIM27, POLR1B, PRDM1, SNX14, GPC3, CEP85L, KLF6, USP44, ZNF146, EPHA4, LIPG, CA2, FAM135A, NIF3L1, LAMB1, ANKRD44, NEK7, ALDH18A1, RAVER2, MCC, ACTC1, PPM1H, PNPLA8, TMSB15B, SERHL2, SULF2, PROM1, ERCC6L, PTPRM, ACTL6A, ZFC3H1, ECHDC1, CDKN3, TP53INP1, PDPN, ATRNL1, CCDC80, LRAT, CADM1, REV3L, RRN3, B4GALT4, SCO1, EGLN1, MRS2, ATP2B4, USP1, ZNF83, CDCA2, MAP4K3, EHD3, CCDC6, BPNT2, TCAF1, LIFR, PPM1K, DUSP4, SEL1L, CDCA7, NFXL1, WWP1, PIK3R5, ZNF3, MORC4, PRSS35, RBM24, TIAM1, CTSK, MIB1, SETD7, FASTKD3, ADAMTS3, LUM, RNF170, RCOR3, EDEM3, VSNL1, GPC4, POLA1, RFPL2, UBL3, SLC36A4, SPART, UTP18, SCG3, DECR1, SEMA6D, ODC1, MEPE, RGMB, PLK1, UCK2, FEZ1, PRKACB, SH3RF1, GRPR, FNDC3B, DNAJC11, HS3ST1, TFB2M, RAE1, RASGRP3, KDELR3, CA12, MAPRE2, GTF2H2C_2, NANOG, RRAGD, EGF, SAAL1, ASS1, MAGEH1, BHLHE40, SIPA1L2, CYP26A1, BMP2, TPD52, INSIG2, ERRFI1, AIF1L

Column: 12864_2022_9020_MOESM3_ESM.xlsx-hHep-Gene
Genes (982): NME1, PTTG1, CCDC126, SLC7A6, DECR1, DPP4, ATG5, SMC6, KIF23, UTP18, ACSL5, AURKA, SMLR1, MRPL16, PYGL, CPSF6, MPHOSPH9, EBNA1BP2, GRPR, MTMR2, RCAN1, EXTL2, COMMD3, EMC2, PPA2, CER1, ZFYVE21, STN1, DNMT1, HDAC6, APOO, PPP1CC, PPP1R7, F2, STARD3NL, NREP, SUPV3L1, FGA, MIS18A, PSMB10, MTUS1, MTHFD2, WDR43, RBP2, HOOK2, MGME1, POLB, NIP7, S100A16, ACAD11, GGCT, DERA, MYO10, SMC2, MOV10, EFNA5, CNOT10, PPCDC, PHKA2, HMMR, RFC5, SUV39H2, ITLN2, ECI2, LIN28A, DMKN, LRRC40, NEDD1, PRIM2, TTI2, PREB, MGST2, ANPEP, DPYSL2, NEK2, NUP88, LIFR, EIF2B3, PPP1R21, RRM2B, SPAG9, GSTM3, SMC4, CDCA7L, UCHL5, FLAD1, ATP2C1, SGK1, ISY1, CRELD1, GSN, CAPN12, MLH1, TYMS, LRR1, CRBN, DBF4, EXOSC5, BZW2, XPO6, ITGB5, SDHAF3, TRMT1, GGPS1, FANCI, ANLN, TMEM14A, OCIAD2, LAPTM4B, SS18, TM7SF3, MAEA, LGALS3, KATNA1, ZSWIM8, ALG6, EXOSC3, SLC29A1, CD200, TRIM59, FXYD5, B4GALT3, SLC39A10, YAF2, MSH2, RFXANK, AIMP2, TIPIN, WDHD1, EIF3J, UBAC2, ZFP42, APOC2, COPS3, CYP3A5, PFN2, CMSS1, GATM, NUF2, MRPS12, PRKCI, KIF20B, ZIC2, CDK2AP1, OIP5, APOB, SURF2, PPP1R16A, PCNA, EFNA1, S100A13, NUCB2, TIMM9, F3, GLUD1, METTL8, GTF2H3, TDP1, PMS1, TRNT1, OAZ2, DNASE1, LAMB2, DGAT1, ANG, TADA1, FUCA1, MORN2, UTRN, METTL21A, TMEM97, SUCLA2, ZNF253, KIF20A, SLC25A26, LAMA1, SCPEP1, ATP1B1, HMGCL, PLK1, MCM5, POLE4, USP44, SLC35B4, GXYLT2, PHGDH, BSCL2, METTL5, MT1E, CDC20, POLD3, ZNF766, ID3, EXOC5, AMBP, RARRES2, HMGCR, HGD, DPAGT1, ITM2A, FGFR1, SLC38A1, TBCB, HMGN4, TSR1, GPRC5C, RNASEH2A, FMO5, TATDN3, CHTF18, HAUS1, NT5DC2, GULP1, AKR1C3, SAAL1, PDCD2L, KPNA2, MCM7, PARPBP, WDR75, AMZ2, TM4SF5, ZNF581, TEX10, KLHDC2, DPH5, PIGH, TNNI3, MTERF3, DCAF13, VTN, DHRS3, ACY1, PEF1, NUP93, F10, ID2, HAUS2, AGTRAP, RNF19A, RABEPK, SLC38A2, NR1H3, ZNF208, WDR12, CRAT, DLGAP5, PSEN1, APOA2, UBE2C, ARL2, THOC1, AMHR2, IL6ST, NOSIP, TSFM, UQCC1, FAM114A1, MUSTN1, ANP32E, MT1G, ASGR1, APPL2, MEP1A, CLDN4, UMPS, PLAAT3, MCM4, ABCE1, LEFTY1, LCP1, SHISA2, LIG1, LSM10, PHF5A, GATA4, SIAE, C1GALT1, CRIPTO, MLF1, CDK1, CCDC77, YARS1, RAD1, EPB41L2, RANGRF, ATG4C, MRPS35, POP5, UNC93A, SPTLC3, PDGFRA, G2E3, RUVBL1, CEP70, USP7, NUP37, INMT, CDCA2, PLG, KEAP1, UCKL1, PRPS2, SLC35D2, DNPEP, P4HA2, NIF3L1, SHMT2, SCAPER, CCL2, NAA25, VPS72, BUB1B, TK1, UCHL1, UGT2B11, FN1, HERPUD1, KIAA0586, PLCD1, PIH1D1, PITX2, MED21, CENPU, HMGB2, EXOSC8, NUP35, ZWINT, AAMP, IVNS1ABP, TGIF1, TRIP13, TNNT1, TBC1D1, PTPRM, METTL13, GEMIN7, DTWD1, EPS8L2, GLIPR2, DPPA4, ALPL, STC1, ZMYM1, PSMD10, S100A14, CCNB1, MRPS11, TMEM216, HDHD3, ERBB4, ACAA1, MRPS9, GSTA2, PTPRZ1, APOA4, LMO7, SGO2, ITIH4, ATP11C, SLC25A20, CTPS1, FANCD2, ELOF1, TFPI, ADGRD1, CTSE, EFTUD2, HPX, ZFAND2A, HESX1, IMP4, STX8, SVIL, SFRP1, VRK1, MRPL15, CKS1B, OTX2, ASRGL1, KNSTRN, QTRT2, HNRNPH3, APEH, ALG8, DUT, GOT1, ASNSD1, R3HDM1, ORC5, ACOT7, DKC1, HSDL2, DROSHA, KLC4, CCDC82, ELP2, COQ3, TKT, BRIX1, ARSL, HNRNPH2, USP45, OPA1, WIPI1, ISG20, NUSAP1, MMS22L, DCLRE1C, FLRT2, NUP107, FAM13A, NARS2, NPPB, GYG1, SEPTIN10, MRPL2, KDELR3, SPINK1, DDB2, RHNO1, PIK3R1, IQCB1, GPM6B, MRTO4, METTL18, IL32, CMPK1, BIRC5, RBP4, ACTC1, PMAIP1, SPP1, MRPL1, TMEM69, AHSG, TENT5A, MYBL2, NUDT1, USP39, HIBCH, EED, LITAF, CCDC138, GSTA1, PPFIBP2, ICE2, RAB34, APOC1, RNASE4, MAD2L1BP, FABP1, TMEM177, INTS13, HMCES, PRKCE, BRCA1, ING3, GMPS, MRM2, ORC4, METTL1, CENPH, CENPF, TPM2, CDK5RAP1, SELENOP, DPCD, UBE2T, UBL7, NOL11, HARS1, ELOVL5, HAUS4, PSME3, TSN, CA2, SNRNP25, SLC7A3, CFAP97, ALDH9A1, VPS26A, MRPL49, APOC3, HSD17B10, SIRAL1, IFITM2, AKR1B1, RSU1, PAK1IP1, FEN1, CHCHD6, NOP16, POLD2, RAMP1, SERPINB1, ARG2, PDZK1, CDKN3, G6PC3, POLR3E, COPS7B, UBE2E3, CUBN, ITGB3BP, VIL1, CKS2, KLHL7, CUL2, TTC39C, MST1, PAPSS1, PSMG1, HMBS, MEST, NAA16, ZNF93, CBR1, ASNS, SORBS2, ZNF101, S100PBP, YAE1, EMG1, EPSTI1, CAAP1, TERF1, RAD51AP1, C3, RAD54L, ZNF232, HPRT1, CCDC88A, LGALS2, CNMD, NTHL1, TMEM37, SALL2, TDP2, IDI1, PPIL1, GRTP1, THAP4, IDH3B, TMEM35B, DDC, ERAL1, GET1, SCGB3A2, DNA2, RGN, MPHOSPH6, PPT1, CXCR4, CFAP20, ATIC, HPR, M6PR, VPS26C, DDIT4, FKBP11, SMIM20, BBS7, TAGLN, HPN, TRIT1, DEPDC7, RHOBTB3, DHPS, CTSC, TMEM147, WDR54, PRAP1, SAT1, MAT2B, PRIM1, CIDEB, ZFP62, PLAA, VPS33A, SALL4, MTREX, B3GNT7, BLMH, HMGCS2, CAT, TF, TFF1, BCKDK, RAD51C, FASTKD2, NDUFAF5, GPC3, TRIM28, LGALS1, DNAJB9, MPC1, ZSWIM7, LEAP2, SLC7A7, PNPT1, FLRT3, NUDT15, TMEM150C, ACTN1, ATG101, CCDC66, PDE6D, ECHDC2, ZNF146, ATP1B3, RRM1, LCMT1, GAL, USP3, GABPB1, CAMK2D, RAB31, SCN7A, HP, MELK, SF3B3, NOL10, SQLE, PRMT5, GEMIN8, TM4SF4, HDAC1, BLM, FGB, SERPINF1, NCAPG, L1TD1, HMGB3, USP11, PEMT, GTF2E1, KIZ, CHEK2, TPX2, PIK3R4, CUEDC2, MYOF, NDC80, DDIT3, NEDD4L, PCLAF, AASS, GLMN, MRS2, ECT2, GMNN, VCAN, GPATCH4, GALE, FANCA, NUP54, SHKBP1, SPDL1, ATL2, ECSIT, CMC2, AXL, DPEP1, CREB1, AFP, NTAQ1, CD320, IGF1R, RIOK1, SLC39A1, ARL14EP, MCRS1, SLN, NAA50, EXOSC1, BST2, SYTL2, ZNF143, LAMC1, ALDH1A1, ZNF561, ECHDC1, SF3A3, PLRG1, PTP4A1, ZNF770, H1-2, TTR, USP28, WFDC2, SEC22C, UCP2, ANXA3, TUBE1, ICA1, GPN1, TRIAP1, IPO5, ELOVL6, MYCBP, DDX39A, PON2, TTK, DDHD1, TAF1B, DTYMK, KNTC1, MCM3, SLC5A6, FANCL, ASL, TTC4, ZDHHC4, GMPR2, CAPG, TUBA1B, ACAT2, PTGR1, CENPW, NFYB, ANAPC7, NMRK2, PUS7L, PFKM, NPRL2, DNMT3B, IFRD2, DBNDD2, PDPN, MAP1B, QPCT, KIFAP3, TP53INP2, RAD54B, RABGGTB, PMM1, AAR2, DNAH14, IGF2BP3, ACTL6A, SLC25A17, PCID2, CRABP2, HMGN5, MID1, FBL, DPH6, ATP5MC1, MTTP, HDAC2, MYL6B, POLR1C, CSRP2, SLC10A1, NIFK, KIF22, LIAS, TAF9B, MRPL58, BPHL, PLIN2, ANAPC4, THY1, DMAC2, EXOSC9, RUVBL2, GNRH2, ACADVL, CPSF3, RRM2, PLAC8, MECR, KLF6, HACL1, CACYBP, F2RL1, CCNB2, TIPARP, OGFOD1, CDC6, MRPS2, COPS7A, ARL15, CDK4, CUTC, IFITM3, SRM, YEATS4, TPGS2, RAB25, PSPH, SKA3, SERPIND1, ELMOD2, NODAL, TFRC, RNASE1, FBXO6, DCUN1D5, AAAS, CCS, TUBB6, SIL1, PAFAH1B3, NNT, GSTK1, TMEM120A, MTX2, HSD17B7, ARMC9, PUDP, AURKB, TPD52L1, CENPE, THYN1, HSD17B11, ZUP1, CCDC169, AGO2, MFAP2, CDCA3, SLC51A, CRYZL1, GCHFR, NCK1, MTAP, ZWILCH, ODF2L, NVL, ADAM9, MT1X, SLC39A5, ANXA4, IFT22, ACOX2, SMOX, CD9, MTFP1, TBPL1, ADSL, ASPH, CENPN, BLVRA, CNN2, LTV1, PLPP5, LRRC1, BCS1L, PPAT, ZNF260, SH3BGRL, MIS18BP1, ZDHHC13, FGG, IFT52, MAD2L1, NUP85, NDUFAF4, CMC1, IQGAP2, TMEM237, EPHX2, DSN1, RNF138, MDK, NBAS, USP1, TIMM50, NNAT, EEF1E1, CALML4, DHCR7, ARL6IP6, MYO9A, GNPNAT1, BRMS1, ZNF567, TOP2A, HAT1, DCTPP1, AKR1D1, NTMT1, ELP6, BRCA2, HSD17B14, MRPL10, HSD17B2, AGT, YWHAH, PROSER1, HELLS, KNG1, PTPN12, ALB, LEFTY2, FASTKD4, SULT1A2, COMMD10, HAVCR1, WDR3, CENPK, FAM151A, SDAD1, SLC44A2, CAPN2, ZNF195, S100A6, CHEK1, LGALS4, BUB1, MBIP, UGP2, STMN1, HEXB, RAI14, ARHGAP26, XPO5, RAB28, CETN3, UBLCP1, DDAH1, SEC11C, BBS9, SGO1, P2RX4, PIMREG, SH3BGR, MLST8, TMEM126B, UPP1, PLA2G12B, PSIP1, CDKN1A, ACADSB, GALK1, PPP2R1B, USB1, RBBP8, MCM6, PSAT1, IFNGR1, CKAP2, FBXO22, KNL1, NDUFAF7, UROD, ESCO2, RIN2, METTL3, IFITM1, TIMMDC1, SEMA3E, IMMP1L, HSPA14, TIMM21, GALM, ENO2, PLTP, UFSP2, RFC2, GEMIN2, APOA1, ISG15, MRPS27, GTF3C2, MMS19, UCK2, PIM2, SULF2, FANCB, GPN3, RFC4, WDR74, MTHFD1, PRC1, STEAP1, POLR1B, EXOSC2, WARS1, LAMB1, H4C3
